Source: Rummagene, which extracts columns of genes from supplementary tables. Genes are given as human symbols even where the study used another organism, and not in the table's order.

Genes (11): CCR4, MMP9, VCAM1, TAGLN2, CX3CL1, IL6, MMP2, CCL2, CXCR4, ICAM1, MMP1
Column: mmr-20-05-4045.nxml--Gene
Caption: of expression in cells or cancer tissues. The sequences of primers were listed in **Table II**  List of primers employed reverse transcription-quantitative polymerase chain reactionTAGLN2VCAM1ICAM1CX3CL1CCL2CCR4CXCR4IL6MMP1MMP2MMP9β-actin

Paper: PMC6797978
